Source: Rummagene, which extracts columns of genes from supplementary tables. Genes are given as human symbols even where the study used another organism, and not in the table's order.

Genes (135): DNAJC3, PMM2, POLR3B, PNKP, DSTYK, PIGB, UCHL1, ADPRS, HPDL, NIPA1, PLA2G6, PDHA1, ABHD12, CTSA, PIGG, SPG7, FA2H, DYNC1H1, SLC5A6, SPART, SLC12A6, VPS13D, DHX9, PNPT1, GJC2, SPTBN4, SYNE1, ACOX1, AGTPBP1, ATAD3A, NUDT2, AMACR, ZFYVE26, SUCLA2, SETX, SNAP29, PTEN, XRCC1, MFF, MCM3AP, GBA2, SBF1, PHYH, GALC, UBA5, COX20, DDHD2, COA7, ATP7A, AFG3L2, TUBB4A, PNPLA6, PRDX3, ENTPD1, ATL1, PTRH2, EXOSC3, ARL6IP1, TTPA, POLR3A, MORC2, SURF1, HEXB, FGF14, SIGMAR1, NRCAM, RTN2, NEMF, CAPN1, CYP2U1, NARS1, SPG11, LETM1, DDHD1, ARSA, ATP13A2, PDYN, TECPR2, CTNNB1, ALDH18A1, SEPSECS, CCT5, AP5Z1, DNM1L, PEX7, C19orf12, ABCD1, APTX, MT-ATP6, KCNA2, RAB18, MAPK8IP3, PEX10, CLTCL1, BSCL2, NOP56, SPAST, AAAS, PRKCG, HEXA, TFG, DARS2, RAB3GAP2, ATM, CYP7B1, KIF1A, ATP1A1, KCNK9, GBE1, DEGS1, GAN, SAMD9L, PLP1, BICD2, SCYL1, AMPD2, PRUNE1, CLP1, KIF5A, HYCC1, TUBB2A, SPTBN2, TBCE, HSD17B4, SACS, B4GALNT1, NGLY1, SELENOI, MTTP, KIF1C, PSPH, TDP1, PIK3R5, TRMT5, KLC2
Column: coneu-37-427.nxml-Table_1-Gene

Genes (125): DNAJC3, FITM2, LRSAM1, SLC52A3, COL6A5, SLC13A3, DNM2, DSTYK, NAGA, MPV17, C19orf12, DGUOK, MYOT, PRNP, GLE1, DMXL2, ABHD12, SLC52A2, TK2, NFASC, IARS2, PIEZO2, SCP2, AIFM1, FAH, GLDN, RNPC3, PHYH, PPOX, MFF, PTRH2, AGXT, HMBS, LGI4, GBA2, ATAD3A, TUBB3, PTPN11, ZFYVE26, SCARB2, DHH, VPS13A, OPA3, ADA2, ALDH18A1, TFG, GSN, FXN, CPOX, LDB3, APOA1, SPTBN4, LMNA, ABCD1, SOX10, XK, TRIP4, PMM2, DNAJB2, UQCRC1, PEX7, CD59, FBLN5, BAG3, HEXB, PDXK, HSPB8, MMACHC, SLC25A19, INF2, AIRE, UBA1, SCYL1, TSFM, PLAAT3, XPA, ADGRG6, NF2, KLC2, SPG7, LYST, AP1S1, ADCY6, ERBB2, AAAS, MYH14, ERBB3, CRYAB, FLVCR1, TYMP, AR, HSPB1, KIF5A, PLOD1, PSAT1, SLC25A46, NDUFS6, MT-ATP6, POLG, FDXR, FLNC, KIFBP, ETFDH, PRPS1, CYP27A1, LAMA2, ECEL1, GLA, RRM2B, HEXA, EMILIN1, SNAP29, MT-ATP8, B2M, OPA1, PTEN, HYCC1, GALC, TTR, DNMT1, SUCLA2, CNTNAP1, AMACR, CTDP1, ARSA
Column: coneu-37-427.nxml-Table_2-Gene

Paper: PMC11377048
